Paper: PMC7819607
Source: Rummagene, which extracts columns of genes from supplementary tables. Genes are given as human symbols even where the study used another organism, and not in the table's order.

Column: pgen.1009233.s008.xlsx-Sheet1-Table_S1_Primers_used_for_qPCR
Caption: step RT-PCR System as previously described [45, 46]. Primer sequences are presented in the **S1 Table**  Primers used for qPCR.(XLSX)  Click here for additional data file
Genes (34): DKK3, BTRC, SFRP1, PITX2, TCF7, PLA2G5, WNT5B, BMP8A, RAC3, MAPK14, PTPA, WNT2B, VDR, WNT6, FZD8, BMP1, CREB3L4, MAGED1, HSPB1, MYCN, MAP2K6, ITGA4, BMP6, PPP1R3D, CDH2, MAPK3, WIF1, SOX9, WNT16, SOX2, PIK3C2B, INHA, MAPK12, SOX18
